Paper: PMC10313783
Source: Rummagene, which extracts columns of genes from supplementary tables. Genes are given as human symbols even where the study used another organism, and not in the table's order.

Column: 41467_2023_39623_MOESM4_ESM.xlsx-Fig_2-cell
Genes (24): RPS21, SUPT20H, RPS19, C2, C3, RPS20, RPS13, RPS15, C12orf57, RPS16, TBL1XR1, RPS5, RPS23, PSMD1, RPS17, C5, C4A, BBS9, NUCLEOLIN, RPS18, C9, C7, PLAC8, C6

Column: 41467_2023_39623_MOESM4_ESM.xlsx-Supp_Fig_6-Unnamed_14; 41467_2023_39623_MOESM4_ESM.xlsx-Supp_Fig_7-Unnamed_21; 41467_2023_39623_MOESM4_ESM.xlsx-Supp_Fig_7-Unnamed_43; 41467_2023_39623_MOESM4_ESM.xlsx-Supp_Fig_7-Unnamed_58; 41467_2023_39623_MOESM4_ESM.xlsx-Supp_Fig_7-Unnamed_72
Genes (10): CACNA1A, DIO2, CA1, C2, CNR1, CA4, PLEKHM1, MAPRE2, CA3, C3
